Gene lists read by software from the paper's tables and supplementary files (Rummagene). Names were converted to human gene symbols, whatever the organism studied; row order is not kept.

Genes (63): PCED1A GPAA1 NCDN VPS26B MAGT1 MAZ YJEFN3 CORO1B NFIX AMD1 PTPRN2 FOXA1 TFF3 NKX3-1 ANKRD9 TGM4 ADAMTSL1 TAPBP GCNT2 MEX3D DBI HYOU1 LAMA5 LCP1 ODC1 TRIM28 DISP2 BEND4 SIN3B RBM47 ABCA2 HLCS TTLL12 TMEM87A PKP1 SLC30A4 PCDH1 COQ6 IGF1R PMEPA1 MLEC GLO1 CDYL2 UPF1 MXD4 TOM1L2 XBP1 ELAPOR1 EGR3 MSMB LSS NWD1 PPM1H SEC14L2 CLCN3 PIEZO1 SCAMP2 ABHD2 H2AJ LTBP3 PLPP5 CHPF SOAT1
Column: Table2.XLSX-Hoja1-Table_S2_RNAs_that_are_overexpressed_in_PC_tissues_present_in_PreOp_urinary_EVs_and_decreased_after_the_surgery
Caption: Click here for additional data file

Genes (5): RBM47 AMD1 GLO1 MAZ NKX3-1
Column: Table1.DOCX-0-Gene_name
Caption: Click here for additional data file

Paper: PMC9935579
